Paper: PMC8047643
Source: Rummagene, which extracts columns of genes from supplementary tables. Genes are given as human symbols even where the study used another organism, and not in the table's order.

Column: fgene-12-647309.nxml--Genes
Caption: multivariate Cox regression analysis, 14 AAGs are associated with HCC patients as shown in **Table 1**  Multivariate Cox regression analysis of survival rate in patients with HCCSPNS1ATICMLST8RHEBHDAC1HSPB8SQSTM1HSP90AB1CASP8BIRC5HGSFOXO1RGS19ATG10
Genes (14): ATG10, ATIC, BIRC5, CASP8, FOXO1, HDAC1, HGS, HSP90AB1, HSPB8, MLST8, RGS19, RHEB, SPNS1, SQSTM1
